Paper: PMC7753232
Gene lists read by software from the paper's tables and supplementary files (Rummagene). Names were converted to human gene symbols, whatever the organism studied; row order is not kept.

Column: mmc1.doc-0-Gene_Symbol
Caption: Supplementary data 1Supplementary Fig. 1. Dendrogram of the ten genes constructed by hierarchical clustering, according to their expression in the training set. Supplementary Fig. 2. Dendrogram of the ten genes constructed by hierarchical clustering, according to their expression in the validation set. Supplementary Fig. 3. Prognostic differences between IBC and non-IBC patients according to their MFS. Kaplan-Meier estimates of metastasis-free survival for IBC (n=135) and non-IBC patients (n=182) of the training and validation sets. Supplementary Table 1. List of the 495 deregulated genes (Fold-change ≥ 1.5; P-Value ≤ 0.05) between IBC and non-IBC samples. Supplementary Table 2. Proportions of molecular subtypes in IBC and non-IBC training sets. Supplementary Table 3. List of the 621 deregulated genes (Fold-change ≥ 1.5; P-Value ≤ 0.05) between basal-like IBC and basal-like non-IBC samples. Supplementary Table 4. Genes mRNA levels in the training and validation sets
Genes (377): ABAT, ABCA3, ABCD3, ACAA2, ACADSB, ACOT9, ACSL1, ADAMDEC1, ADAMTS1, ADCY1, ADCY9, ADGRB2, ADGRF5, AFF3, AGR2, AGR3, AGTR1, AIF1, AKR1B1, ANKRD30A, ANLN, ANXA1, ANXA3, ANXA9, APOBEC3A, APOBEC3B, APOC1, AQP9, ARGLU1, ARNT2, ARSG, ARSJ, ATF4, AZGP1, B3GNT5, BCAM, BCL2, BCL2A1, BHLHE40, BID, BMPR1B, C1QA, C1QB, C1orf21, CA12, CACNA1D, CACNG4, CASP4, CAV2, CBR3, CCDC3, CCL18, CCL19, CCNB2, CCR1, CCT6A, CD163, CD180, CD38, CD3D, CD48, CD53, CDC20, CDC25B, CDH3, CDKN3, CELSR1, CENPN, CERS4, CFAP20, CFHR1, CHI3L1, CHIC1, CHRDL1, CIMAP3, CKS2, CLCA2, CLIC6, CLSTN2, CMC2, CMKLR1, COX6C, COXFA4L3, CPEB2, CPVL, CR1, CSGALNACT1, CSTA, CTSC, CTSL, CTSS, CWC15, CXCL10, CXCR4, CYBA, CYP4B1, CYP4X1, CYTIP, DCPH1, DEGS2, DGAT2, DKK1, DMKN, DNAJC12, DNALI1, DSC2, DUSP6, ECT2, EEF1A2, EFNA5, ELOVL2, ENPP3, ENPP5, EPB41L3, EPSTI1, ESR1, ETNK2, EVI2B, EZH2, F13A1, FABP5, FAM234B, FCER1G, FCGR3A, FCGR3B, FLNB, FMO1, FMO5, FOLR2, FOXA1, FPR3, G0S2, G6PC3, GALNT3, GAMT, GATA3, GCA, GCNT1, GDAP1, GFRA1, GIMAP4, GIMAP5, GJA1, GLI3, GLIPR2, GLYATL2, GMFG, GNG11, GPAM, GPRC5A, GPX3, GREB1, GREB1L, GRPR, GSPT2, GSTM2, GSTP1, H3C12, H4C4, HACD3, HACD4, HBA1, HBA2, HBB, HBD, HERC6, ICAM2, IDO1, IFI27, IFI44L, IFI6, IFIT1, IFIT2, IFIT3, IFRD1, IGF1R, IL2RA, IL2RG, IL6ST, IL7R, INPP5J, ITGA6, ITGB6, JPT1, KCNE4, KCNK15, KCNK2, KITLG, KMO, KRT6A, LAD1, LAIR1, LDHB, LDLRAD3, LGMN, LMO4, LONRF2, LPL, LRIG3, LRP2, LRP8, LY96, LYPD6B, LYVE1, LYZ, MAP7D3, MAPT, ME1, MEDAG, MEST, MEX3A, MFSD12, MFSD2A, MID1, MLKL, MPHOSPH6, MPP1, MPV17L, MRPS15, MRPS30, MS4A4A, MS4A6A, MUC1, MX1, MX2, MYB, MYO10, NCF2, NCF4, NEBL, NEK10, NELL2, NKAIN1, NMB, NMI, NOP16, NPNT, NPY1R, NRIP3, NTN4, OAS1, OAS2, ODC1, OXCT1, PADI2, PALMD, PARD6B, PARP8, PCSK6, PDCD4, PDZK1, PGM2L1, PGR, PKIB, PLA2G2A, PLA2G7, PLAC8, PLBD1, PLCB4, PLCH1, PLIN2, PLPP1, PLTP, PMAIP1, PPP1R14B, PPP1R3C, PRDX4, PRKX, PRR11, PRRT3, PSMB3, PSMD14, PSMD7, PSPH, PTPRT, QPRT, RAET1G, RARA, RARRES1, RASSF2, RASSF4, RBMS1, REEP6, REPS2, RERG, RIPOR2, RNASE1, RNF145, RPL10, RRM2, RTN4RL1, RUMY4, S100A8, S100A9, SAA1, SAA2, SACK1B, SAT1, SCNN1A, SCUBE2, SEL1L3, SELENOP, SELL, SERPINA3, SERPINE2, SIAH2, SIGLEC1, SINHCAF, SIRPB1, SKA3, SLAMF6, SLAMF7, SLC15A2, SLC16A6, SLC18B1, SLC27A2, SLC39A6, SLC7A2, SLC7A5, SLC7A8, SLFN5, SLITRK6, SNCA, SPRY4, SRGN, SRPX, SRSF8, ST8SIA6, STARD3, STC2, STMN1, SUSD3, SVEP1, SYT1, SYT17, SYT9, TBC1D9, TCN2, TDO2, TFF1, THSD4, TIGD1, TINAGL1, TLE1, TLR8, TMC4, TMEM26, TNFRSF21, TNFSF13B, TNFSF8, TP53I11, TPRG1, TRIM5, TRIP13, TRPS1, TRPV6, TSLIG1, TSPAN12, TTC39A, TTC6, TTLL7, TTYH3, TYMS, TYROBP, UBE2C, UBE2T, UBXN10, UCHL1, UQCRH, USP18, VSIG4, VTCN1, WASF3, WFDC2, WWP1, ZBTB41, ZNF703
